Paper: PMC12003892
Gene lists read by software from the paper's tables and supplementary files (Rummagene). Names were converted to human gene symbols, whatever the organism studied; row order is not kept.

Column: 41467_2025_58827_MOESM4_ESM.xlsx-Fig_1f-Unnamed_1
Genes (24): LRPPRC, MRPS14, MRPS22, MRPS35, NOA1, CHCHD1, POLRMT, MRPS23, MRPS15, MRPL13, MRPS5, NSUN4, ERAL1, MRPS27, MRPL23, MRPS17, MRPS18B, MRPS7, RBFA, MRPS25, MRPS34, MRPS10, TFB1M, DAP3

Column: 41467_2025_58827_MOESM4_ESM.xlsx-Fig_5e-Unnamed_1; 41467_2025_58827_MOESM4_ESM.xlsx-Suppl_Fig_6b-Unnamed_1
Genes (13): MT-ND6, MT-ND4, MT-ATP6, MT-ND1, MT-ND2, MT-ATP8, MT-ND5, MT-ND3, MT-ND4L, MT-CO2, MT-CO3, MT-CO1, MT-CYB
